Paper: PMC11375557
Gene lists read by software from the paper's tables and supplementary files (Rummagene). Names were converted to human gene symbols, whatever the organism studied; row order is not kept.

Column: jcav15p5367.nxml-Table_1-TranscriptionFactor
Genes (11): FOXC2, FOXF1, FOXM1, GATA6, KLF12, OVOL2, SMAD3, SOX9, WT1, ZEB1, ZEB2
